Paper: PMC11472611
Source: Rummagene, which extracts columns of genes from supplementary tables. Genes are given as human symbols even where the study used another organism, and not in the table's order.

Column: mmc2.xlsx-S4-DEGs-geneID
Genes (1000): NECTIN1, ATG4B, ALDH3B1, CAPRIN2, ZNF831, LIMK2, GFOD2, VASH2, IL2RA, RASSF9, MTCL1, CMKLR1, TGFA, TRHDE, SLC7A1, CD96, CCSER1, ESYT3, TTN, MYO5C, PHEX, USP13, TRIM54, PSAT1, AMMECR1, RAB40B, UHRF1, IGSF9B, PRKX, GPC3, ILDR1, CMYA5, USP12, KIF23, GDE1, ENDOD1, MIS18BP1, SLC7A3, FBN3, CYSLTR2, IRF6, GCAT, FRRS1, DLG5, TP73, SHMT1, ANKRD34B, JSRP1, KIT, CHRM2, MYL3, GCNT1, CNMD, MYO5B, FAM167A, PROK1, MEGF10, SFRP4, FLT3, EPHA1, PHGDH, IL4I1, GLRA3, PRPS2, PLCD1, MYO18B, KDM5B, NRAP, TDRD12, ARHGAP22, PROM2, SMARCA5, SMOX, SCNN1B, NR4A2, ANO1, RHPN1, GCLC, SLC67A1, CLIC6, FRAS1, MGP, AQP11, IL16, BMP2, COL26A1, ASAP2, MYB, SEMA3E, KIAA0319, SH2B2, FARP2, MKI67, SLC25A32, KCNG3, PCDH1, FRMD1, SLC1A4, ENGASE, EFNA2, IL17B, DNAH17, CAPN3, SPTLC3, RALGPS2, NUSAP1, MPZL3, NEXMIF, AMER3, TYRO3, VRK1, TRIM35, ULK1, BCAR3, CCNB1, AGTR2, TMEM154, RELL2, NOTUM, XG, NRN1, DYNLT4, TSPAN32, ELOVL7, HSD17B7, AGTR1, WDR27, DHFR, RYR3, PTPRN2, DPYSL4, AGRN, KCNJ16, LRRC36, CHAD, GBA1, ERCC6L, CMTM4, TMEM156, EPHB2, LRRC20, BAZ1A, DNER, SLC66A3, IL12RB2, CCNF, HMGCR, TOP2A, GALNT3, CCDC157, GTSF1, ODF2L, GMIP, ATP8B1, ADK, SLC19A3, TMEM254, TXNRD1, IL22RA1, SDCBP2, DEGS2, EXOC3L4, EPN3, PDE3B, COL18A1, MGAT5B, IL17RD, WFIKKN2, PARD6B, SHH, FMOD, PAK6, GRIK1, PRDM1, SCEL, TMEM222, SACK1A, CDCA3, KIF26A, NIPAL4, PIWIL1, CORO2A, ADGRG6, PTTG1, ARHGEF5, MYL2, CIP2A, PACSIN3, ZNF598, RAB19, PCDH10, KLHL25, PIF1, MAP2, TRAIP, SACK1C, TXLNG, ISM2, TRIM7, SAMD13, ART4, SLC10A4, CD3E, CILP, FZD6, EYA4, SLC40A1, CENPU, TRPV3, IQUB, HOXD4, NABP1, FBN2, EPHA3, HASPIN, SPO11, SLC5A10, APC2, RIPK4, PLXDC2, LIPG, SPHK1, DLX6, TMPRSS12, G2E3, TCERG1L, AKR1D1, S100A16, NCAPD3, TMEM61, SLCO2A1, WDR54, SAMSN1, PRR5, TET3, XKRX, PAH, SCN4A, EFNA1, CCK, OPN3, NRCAM, PATJ, CSNK1G1, DHRS11, BMP7, NCAPG, SOX14, DUSP26, NEB, IQCK, ASPM, EPB41L4A, CBX2, CTHRC1, EEF1AKMT1, MIX23, FZD10, GPR87, CAMK2A, TPD52L1, CTNNBIP1, UCHL3, PPFIBP2, AHCY, TMEM59L, FHOD1, ANKK1, RAPGEF4, PTPN3, KCTD1, IGDCC3, DIO2, MPV17L, CD4, EEF1A2, UNC45B, TNFRSF1B, MYOZ2, CRACD, CIT, POP1, CD9, GCH1, CEP170B, PPP2R3C, HHIP, ALDH18A1, VILL, ANGPTL1, ADCY7, CRYBG2, MSH2, MOSPD2, DTL, OCA2, NDST2, ESRP2, SACK1H, PRR5L, HIP1R, GGT1, SYT1, ITGB1BP2, KIF4A, CACFD1, TNXB, GRHL3, CSDC2, FGF9, SERPINB5, CA6, ATP2A3, PTN, EXO1, FHDC1, MGAT3, ZFYVE28, MSMO1, EVPL, ABCA12, HOXA10, PAPPA, PAX1, AMH, SRL, ANKRD49, LMNB1, TRIM24, SLC52A3, MAP7D2, RORA, SPIRE1, JAML, RAB32, KATNA1, BMP5, DLK2, TMEM171, VAT1L, SLC27A4, TBX5, SLBP, KIF15, IL7R, PROM1, HSPB1, TMEM229B, PPIF, FAXC, WNT16, MTA3, CDC45, NEK2, PLXNB1, CHCHD5, MAD2L1, KIF20A, TPX2, NUF2, CPZ, C3, TGFBI, TMOD1, SLC6A15, COMT, MMD2, CFAP65, GPNMB, FOXM1, CPM, TNNT3, TRIM29, SERINC5, SCG3, SCUBE2, GNAO1, F2, PLK1, SEC14L5, NMRK2, CNDP2, RHOV, OTUD7A, TAF4B, MPPED1, RPS6KA6, CENPE, HACL2, COL11A1, SCG2, MLXIPL, PRR11, STRBP, METAP1, SLC35F2, PDZRN4, TRAF1, EEIG2, CRB1, NMNAT2, DNA2, PSPH, SPAG17, TMEM40, FAM107A, OSR2, VWCE, GATA3, LUZP2, PLK3, DRC3, SARDH, FBLIM1, CACNA1S, NCAPD2, DAPL1, IFNLR1, TIAM1, ASNS, DUSP5, CUX2, GGCT, TMEM125, POU2F3, ADRB2, CRB2, SCUBE3, LGR4, KIRREL3, CYTH4, KCNK1, HMGB2, TNNI2, JAM3, CDK1, RETREG3, PRKCH, GPR143, TUBB4B, N4BP3, CERS3, TMEM139, BAMBI, BNC1, PARD6A, GINS2, TPPP3, NAA15, BMP3, NDC80, PLEKHA8, FAIM2, HEXB, NEK3, MND1, VWA3B, SLC7A11, SATB1, POU3F2, NSDHL, CSRP3, PAICS, SLA, TMEM25, TNNC2, STMN1, HMX1, SAMD11, STXBP5L, GTF2IRD1, TBC1D9, SRGN, CUX1, CARS1, RABGEF1, MFAP2, SLC1A3, KIF20B, SEMA4B, HPSE2, RPH3A, SNX30, MBTD1, SKA1, TSPEAR, MAT1A, SHOX, CAVIN4, EIF2B5, TENT5C, HECW1, AQP8, TPD52, SHISA2, LDLRAD3, AREG, GAS2L3, STAC3, KIF21B, TYRP1, TRIM63, POLE, PHLDB1, OBSCN, DRC1, C1QTNF5, CENPC, KCTD19, LGALSL, BGLAP, GATA5, NCAPG2, GLI2, SHROOM2, RCAN1, LCE5A, SINHCAF, GKN2, CENPN, MB, STK26, TMPRSS4, GABRB3, DOCK11, NCAPH, FAM169A, PCYOX1L, GALC, EFNA3, DISP2, FHAD1, DOT1L, TLCD1, SACK1G, RIMS2, TP63, ADAMTSL2, PHKA2, CASQ2, HEPHL1, FA2H, DLX5, EFNB1, IHH, GRHL1, BLNK, SQLE, POMC, MYOM3, CSNK1A1, CENPI, MSX1, MAD2L1BP, PDE6H, SYNPO2L, WASF3, PASD1, NFKBIZ, SFXN5, IL21R, VWA3A, TBX22, GAS6, ACKR2, ADAM22, STOX2, HTRA3, MRAP, ALX1, SGO1, KLB, SACK1B, RNF223, RASSF7, CRIP1, SKAP1, CCKBR, LEF1, INCENP, MAB21L2, PREP, TMEM38A, DRAXIN, SLC7A5, JAG2, ACTN2, RUNX2, TMEM51, INTS12, BUD31, SENP8, CXADR, RASL11A, STRIP2, WIPI2, LNX1, EHF, DCK, VANGL2, SOWAHA, FANCL, GBA2, PTCH2, CASZ1, NALF2, TFAP2A, ATP13A4, FMN1, EPCAM, TYR, SFRP1, RGN, EGFL6, CDCA8, SH3YL1, CHGA, SACK1F, PXYLP1, LYPD6, TRPV4, DCBLD1, CLIP4, CPEB1, SPAG1, MSX2, ABRA, SDC1, FAM135B, MYL1, TSPAN8, NAV2, RAB11FIP4, SVOPL, PTPRZ1, PTX3, ELF3, PKP3, ECT2, CBFB, CABP7, PLN, ALDH1L2, SHANK2, TOM1L1, PLEKHA6, DYNC1I1, MLLT11, HMGCS1, TXN, SFT2D2, PTHLH, RAB38, KLHDC3, ANKRD1, MXI1, CCNA2, AQP5, LRRC73, SLC13A5, DSP, SIM2, CACNG1, PIK3C2G, KLHL13, MMRN1, ZNF750, FOXI3, EPB41L4B, TF, MRPL57, GPR3, P2RY6, HSD17B2, PTPN13, UBE2R2, PA2G4, PIP4P2, RAP1GAP2, MYH7B, QSOX1, TSPAN1, KIF2C, CTNNB1, PIMREG, DOCK5, SEC14L2, ANKRD22, ENPP4, KIF14, DOK4, PITX2, LNX2, WNT10A, DENND2D, GJB3, CNGA3, TRIM55, GPAM, TRPS1, ALPL, TACC3, KCNN3, KDF1, CRTAC1, SCGN, GAP43, GLTP, SKA3, LMX1B, MICAL2, DPT, AGR2, SPAM1, PHLDA2, PTPRF, MEX3A, ADIPOQ, STARD10, MDK, BUB1, CFAP91, TFAP2C, EPHA2, IPCEF1, NOBOX, CERS4, THBS1, RHPN2, FMNL1, CHAC1, DOHH, MBOAT1, SEMA4D, DHCR24, SPOCK3, COL8A2, CHRNA1, KLHL40, HPGDS, MYOT, MYCL, ITGB8, KIF18A, MYOZ1, RAB40C, TTC39A, MTUS2, DUSP14, B4GALNT4, LAD1, GRIP1, WNT7B, TOR4A, C1QTNF3, SRD5A1, LLGL2, RTN4R, RFK, LMNB2, BFSP1, RHOH, HOXA9, KIF11, CLMN, SLC60A1, EPS8L2, FAT2, ENDOU, KDM1B, ATCAY, CYFIP2, EXPH5, ADAMTS3, PLCXD1, ACER2, SLC49A3, SMOC1, GM2A, LY86, IQGAP2, ARL8B, RACGAP1, KNSTRN, PPM1E, TCF7, PRELID3A, CRYAB, SGIP1, EIF2S3, APOBEC2, RCC2, LPAR5, MYO6, FADS6, RAB11FIP1, AUTS2, CDCA7, GSN, EAF2, GJA5, TPBG, KCNQ5, GATA6, DKK2, MYBPC1, RNF43, STAB2, RASGEF1C, NOX1, SMCO3, CDR2, RNF208, CAPSL, TNNI1, ACSL3, LRP8, FGFBP1, ABTB2, SPC25, GCNT2, MAP7, TMEM79, GJA1, DNAJA4, PYCR1, EDN3, YOD1, MLIP, AGTPBP1, FHL1, TNFRSF19, PCDH11X, NR0B1, CHRND, UNC5B, RTKN2, MCM3, MOB3B, SMPX, SMTNL2, KNL1, CYRIB, ATP13A2, HOXB4, RAB3IP, CCNB2, TTK, SYTL4, ARHGEF37, INKA2, NOXA1, TRIB1, GATM, SYTL2, SYPL1, RRM2, RASSF5, BASP1, CASP6, GPR82, DCST1, PRKCQ, PPAT, CADM1, SDR16C5, IL13RA2, HOXA1, MCM10, EZH2, CDCP1, MOGAT1, DSG2, NKAIN3, ANGPTL2, RAB25, SOSTDC1, BDKRB2, JPH1, CCNB3, RBBP8NL, AMZ1, ADAM11, TMEM54, ST3GAL1, ATP8B3, MARVELD2, TM4SF1, LSS, TJP3, CRACR2B, NCAM1, KPNA2, BPGM, HIC1, ALX3, BIN1, FGFBP2, TEKT2, FABP5, FSD2, HEYL, GLI1, KNTC1, SGPP2, SLC29A3, MLANA, HMMR, KLHL41, RUNX3, MCM4, TMC7, CDH22, MYLK2, DLGAP3, CDC20, EZR, MMEL1, TMPRSS13, FAABTP, DEPDC1, LSG1, ELOVL1, B3GNT5, NPM3, FDPS, AP1S3, ITM2C, ATP7B, SRRM4, FANCE, STMN4, MYO5A, LYPD6B, B3GNT7, KPNA7, SPAG5, RND2, NT5C2, SLC25A48, TENT5B, KLHL14, MYO10, SLC15A2, FANCA, EDARADD, CDC25A, ASPSCR1, NECAB1, SLC35B4, AURKA, BARD1, NFATC1, SLC7A9, SLC25A5, MPZL2, ESRP1, FREM2, NAPEPLD, TOP1MT, PLK2, SPIRE2, DPF3, UBASH3A, ASB9, SH3RF2, FANCB, PITX3, PHF19, MEIS1, TECRL, MCM5, CRISPLD1, RBKS, VWA2, ITPR3, PRKCI, CKAP2, TVP23A, SFN, TBX20, GRHL2, LPIN2, CA12, RBM24, FOXN1, PTCH1, OLFM1, KLF5, MEMO1, MACC1, PBK, CTH, OVOL2, HHATL, CYTIP, CREB5, EPHB6, CLCN1, ELOVL6
